Paper: PMC9612946 (part 1 of 11)
Gene lists read by software from the paper's tables and supplementary files (Rummagene). Names were converted to human gene symbols, whatever the organism studied; row order is not kept.

Column: Table_4.XLSX-ASD-related_risk-Unnamed_1
Caption: 2011; Werling et al., 2016. The genes in these gene sets are summarized in **Supplementary Table 4**  Click here for additional data file
Genes (9): CHD8, ACSL4, DYNLT5, POPDC3, CACHD1, ABAT, ALDH1A3, H2BC5, ALS2

Column: Table_4.XLSX-ASD-related_risk-Unnamed_2
Caption: 2011; Werling et al., 2016. The genes in these gene sets are summarized in **Supplementary Table 4**  Click here for additional data file
Genes (9): GADD45G, DYRK1A, PLXND1, ASB13, CYB561, ANK3, ABCA10, ADSL, AK4

Column: Table_4.XLSX-ASD-related_risk-Unnamed_3
Caption: 2011; Werling et al., 2016. The genes in these gene sets are summarized in **Supplementary Table 4**  Click here for additional data file
Genes (9): AFF2, LEPROT, RAB11FIP5, GFRA2, ANK2, AP1S2, ARHGAP33, DTNA, ACE

Column: Table_4.XLSX-ASD-related_risk-Unnamed_4
Caption: 2011; Werling et al., 2016. The genes in these gene sets are summarized in **Supplementary Table 4**  Click here for additional data file
Genes (9): ICAM2, ACHE, ENO2, ARNT2, AGTR2, CREBBP, BAG3, GRIN2B, ACTL6B

Column: Table_4.XLSX-ASD-related_risk-Unnamed_5
Caption: 2011; Werling et al., 2016. The genes in these gene sets are summarized in **Supplementary Table 4**  Click here for additional data file
Genes (9): ATP1B1, STRBP, DSCAM, ATP1A3, AHI1, NFIA, TSPOAP1, MSN, ADA

Column: Table_4.XLSX-ASD-related_risk-Unnamed_6
Caption: 2011; Werling et al., 2016. The genes in these gene sets are summarized in **Supplementary Table 4**  Click here for additional data file
Genes (9): MYCBP2, ATRX, CHD2, ALDH5A1, SLC33A2, SFMBT2, ADCY5, GNA13, ZNF365

Column: Table_4.XLSX-ASD-related_risk-Unnamed_7
Caption: 2011; Werling et al., 2016. The genes in these gene sets are summarized in **Supplementary Table 4**  Click here for additional data file
Genes (9): PITPNC1, ADK, CADPS2, TMEM132A, STX3, ALDH7A1, SYT13, GYPC, ARID1B

Column: Table_4.XLSX-ASD-related_risk-Unnamed_8
Caption: 2011; Werling et al., 2016. The genes in these gene sets are summarized in **Supplementary Table 4**  Click here for additional data file
Genes (9): SLC2A5, CABLES2, ADNP, CAMK2A, FGF2, KDM6B, ATP6V1C1, CACNA1G, ARHGEF6

Column: Table_4.XLSX-ASD-related_risk-Unnamed_9
Caption: 2011; Werling et al., 2016. The genes in these gene sets are summarized in **Supplementary Table 4**  Click here for additional data file
Genes (9): ADORA2A, SH3GL2, ARID1B, ADNP, HSPB1, VPS41, RHBDD2, FAM111A, CAMK2B

Column: Table_4.XLSX-ASD-related_risk-Unnamed_10
Caption: 2011; Werling et al., 2016. The genes in these gene sets are summarized in **Supplementary Table 4**  Click here for additional data file
Genes (9): ARX, SERPINB6, ZFP36L1, MED13L, SSBP3, ARHGAP44, CAMSAP2, ESRRG, ADRB2

Column: Table_4.XLSX-ASD-related_risk-Unnamed_11
Caption: 2011; Werling et al., 2016. The genes in these gene sets are summarized in **Supplementary Table 4**  Click here for additional data file
Genes (9): SCN2A, COX7A1, PTPRZ1, INPP4B, CDK13, GAS7, TSEN34, ADSL, ASMT

Column: Table_4.XLSX-ASD-related_risk-Unnamed_12
Caption: 2011; Werling et al., 2016. The genes in these gene sets are summarized in **Supplementary Table 4**  Click here for additional data file
Genes (9): TNNT2, IER3, EEF1A2, RPL14, PIGQ, CDKN1B, ATP13A4, WDFY3, AFF2

Column: Table_4.XLSX-ASD-related_risk-Unnamed_13
Caption: 2011; Werling et al., 2016. The genes in these gene sets are summarized in **Supplementary Table 4**  Click here for additional data file
Genes (9): KLF15, ANKRD11, SYN1, CADPS, ATRX, AGAP1, CD99, DCTN1, CELF4

Column: Table_4.XLSX-ASD-related_risk-Unnamed_14
Caption: 2011; Werling et al., 2016. The genes in these gene sets are summarized in **Supplementary Table 4**  Click here for additional data file
Genes (9): DIP2A, PLOD1, GRAMD2B, KIF17, AGBL4, DLK2, CEP290, AUTS2, CDKL5

Column: Table_4.XLSX-ASD-related_risk-Unnamed_15
Caption: 2011; Werling et al., 2016. The genes in these gene sets are summarized in **Supplementary Table 4**  Click here for additional data file
Genes (9): CPLX2, NEK6, SPAG9, CHKB, DLGAP2, AVPR1A, NCKAP1, PDK4, AGMO

Column: Table_4.XLSX-ASD-related_risk-Unnamed_16
Caption: 2011; Werling et al., 2016. The genes in these gene sets are summarized in **Supplementary Table 4**  Click here for additional data file
Genes (9): MSI2, TNFRSF1A, AGTR2, CHGA, CNOT3, TNRC6B, CELSR3, WDR54, BCL2

Column: Table_4.XLSX-ASD-related_risk-Unnamed_17
Caption: 2011; Werling et al., 2016. The genes in these gene sets are summarized in **Supplementary Table 4**  Click here for additional data file
Genes (9): F12, BDNF, PHF2, NFIX, PLOD2, CTCF, AHDC1, STAMBPL1, RHBDF2

Column: Table_4.XLSX-ASD-related_risk-Unnamed_18
Caption: 2011; Werling et al., 2016. The genes in these gene sets are summarized in **Supplementary Table 4**  Click here for additional data file
Genes (9): BRAF, AHI1, WAC, INA, CTNNB1, RALGPS1, TUBB2B, P4HA1, PKD1

Column: Table_4.XLSX-ASD-related_risk-Unnamed_19
Caption: 2011; Werling et al., 2016. The genes in these gene sets are summarized in **Supplementary Table 4**  Click here for additional data file
Genes (9): CTTNBP2, ANOS1, AKAP9, SHROOM2, RHOBTB2, CIRBP, C4B, RPN2, KDM5B

Column: Table_4.XLSX-ASD-related_risk-Unnamed_20
Caption: 2011; Werling et al., 2016. The genes in these gene sets are summarized in **Supplementary Table 4**  Click here for additional data file
Genes (9): JADE1, PALLD, CACNA1C, ALDH5A1, CUX2, HEATR5B, POGZ, GLS2, PLSCR4

Column: Table_4.XLSX-ASD-related_risk-Unnamed_21
Caption: 2011; Werling et al., 2016. The genes in these gene sets are summarized in **Supplementary Table 4**  Click here for additional data file
Genes (9): CABP1, ALG6, CXCR3, STXBP1, UBE3C, CACNA1E, TBL1X, TBR1, RALGDS

Column: Table_4.XLSX-ASD-related_risk-Unnamed_22
Caption: 2011; Werling et al., 2016. The genes in these gene sets are summarized in **Supplementary Table 4**  Click here for additional data file
Genes (9): REV3L, CACNA1F, AMPD1, STAMBPL1, FOXP1, CYP27A1, HSPB1, TGM2, CHSY3

Column: Table_4.XLSX-ASD-related_risk-Unnamed_23
Caption: 2011; Werling et al., 2016. The genes in these gene sets are summarized in **Supplementary Table 4**  Click here for additional data file
Genes (9): UQCRC1, AMT, FLRT3, ADM, GIGYF1, NIBAN2, DIAPH3, CADPS2, CADM1

Column: Table_4.XLSX-ASD-related_risk-Unnamed_24
Caption: 2011; Werling et al., 2016. The genes in these gene sets are summarized in **Supplementary Table 4**  Click here for additional data file
Genes (9): NEFH, DISC1, KATNAL2, NISCH, CASK, ANK2, PNP, RGS7, TIMP1

Column: Table_4.XLSX-ASD-related_risk-Unnamed_25
Caption: 2011; Werling et al., 2016. The genes in these gene sets are summarized in **Supplementary Table 4**  Click here for additional data file
Genes (9): THOC5, KMT2E, PIAS2, HSCB, IDS, CDH10, ADNP, ANKRD11, METRN

Column: Table_4.XLSX-ASD-related_risk-Unnamed_26
Caption: 2011; Werling et al., 2016. The genes in these gene sets are summarized in **Supplementary Table 4**  Click here for additional data file
Genes (9): ANXA1, ADORA2A, ECI2, SCN4B, FYN, CDH9, RIMS1, NFKBIZ, PRPF19

Column: Table_4.XLSX-ASD-related_risk-Unnamed_27
Caption: 2011; Werling et al., 2016. The genes in these gene sets are summarized in **Supplementary Table 4**  Click here for additional data file
Genes (9): HIVEP2, ALDH5A1, TCF7L2, NQO1, APBA2, PTPN12, CDKL5, SEMA4F, SLC25A27

Column: Table_4.XLSX-ASD-related_risk-Unnamed_28
Caption: 2011; Werling et al., 2016. The genes in these gene sets are summarized in **Supplementary Table 4**  Click here for additional data file
Genes (9): APH1A, SLC15A3, PDS5B, FAM81A, CEP290, ALG6, BST2, ASH1L, SYT7

Column: Table_4.XLSX-ASD-related_risk-Unnamed_29
Caption: 2011; Werling et al., 2016. The genes in these gene sets are summarized in **Supplementary Table 4**  Click here for additional data file
Genes (9): NEFH, CHD7, ARHGEF9, AR, CSRP2, LARS2, INPPL1, PAK1, DOT1L

Column: Table_4.XLSX-ASD-related_risk-Unnamed_30
Caption: 2011; Werling et al., 2016. The genes in these gene sets are summarized in **Supplementary Table 4**  Click here for additional data file
Genes (8): EXTL3, TM4SF1, ATP6V1A, CXCL16, SLC66A2, CHRNA4, ARID1B, SPEN

Column: Table_4.XLSX-ASD-related_risk-Unnamed_31
Caption: 2011; Werling et al., 2016. The genes in these gene sets are summarized in **Supplementary Table 4**  Click here for additional data file
Genes (9): SRCIN1, SERP1, PRKCE, H2BC21, CHRNB2, DLG4, AKAP9, ARNT2, SLC6A15

Column: Table_4.XLSX-ASD-related_risk-Unnamed_32
Caption: 2011; Werling et al., 2016. The genes in these gene sets are summarized in **Supplementary Table 4**  Click here for additional data file
Genes (9): CNTNAP2, ATP1A2, DIP2C, ARX, TPRG1L, DMPK, STAC2, TMEM216, BCAN

Column: Table_4.XLSX-ASD-related_risk-Unnamed_33
Caption: 2011; Werling et al., 2016. The genes in these gene sets are summarized in **Supplementary Table 4**  Click here for additional data file
Genes (9): ASH1L, CACHD1, PHLDB1, GPRIN1, ATP13A2, ANXA5, ETS2, COMT, DUSP22

Column: Table_4.XLSX-ASD-related_risk-Unnamed_34
Caption: 2011; Werling et al., 2016. The genes in these gene sets are summarized in **Supplementary Table 4**  Click here for additional data file
Genes (9): KCNN3, BBS7, NEUROD6, MBD5, ASMT, VAMP8, EEF1A2, CREBBP, NCDN

Column: Table_4.XLSX-ASD-related_risk-Unnamed_35
Caption: 2011; Werling et al., 2016. The genes in these gene sets are summarized in **Supplementary Table 4**  Click here for additional data file
Genes (9): VAMP5, MED13, SLC6A17, CYFIP1, CAMSAP3, SDF2L1, AVPR1A, NRXN3, ASTN2

Column: Table_4.XLSX-ASD-related_risk-Unnamed_36
Caption: 2011; Werling et al., 2016. The genes in these gene sets are summarized in **Supplementary Table 4**  Click here for additional data file
Genes (9): DBH, CNTN4, SLC29A1, ASXL3, TMEM150A, ATP2B2, GRAMD1B, NBEA, RHPN2

Column: Table_4.XLSX-ASD-related_risk-Unnamed_37
Caption: 2011; Werling et al., 2016. The genes in these gene sets are summarized in **Supplementary Table 4**  Click here for additional data file
Genes (9): PHF20, CNTN5, UBAP2L, DCX, GPX3, PLXDC2, ATP10A, ITGAV, LZTFL1

Column: Table_4.XLSX-ASD-related_risk-Unnamed_38
Caption: 2011; Werling et al., 2016. The genes in these gene sets are summarized in **Supplementary Table 4**  Click here for additional data file
Genes (9): PPFIA1, CLIC1, CNTN6, ANK1, GAD2, ATP1A3, DHCR7, CAP2, UBR5

Column: Table_4.XLSX-ASD-related_risk-Unnamed_39
Caption: 2011; Werling et al., 2016. The genes in these gene sets are summarized in **Supplementary Table 4**  Click here for additional data file
Genes (9): STXBP1, ELF1, ABCA5, LRRC7, MYH10, DISC1, ATP2B2, H1-2, CSMD1

Column: Table_4.XLSX-ASD-related_risk-Unnamed_40
Caption: 2011; Werling et al., 2016. The genes in these gene sets are summarized in **Supplementary Table 4**  Click here for additional data file
Genes (9): SLC9A9, ATP6V0A1, STOM, ATRX, FAM81A, SERTAD4, CYP11B1, SYNGAP1, DMD

Column: Table_4.XLSX-ASD-related_risk-Unnamed_41
Caption: 2011; Werling et al., 2016. The genes in these gene sets are summarized in **Supplementary Table 4**  Click here for additional data file
Genes (9): TRIO, ABCA1, NECAP2, AUTS2, SLC29A1, DMPK, UCHL5, DHX30, TRIP12

Column: Table_4.XLSX-ASD-related_risk-Unnamed_42
Caption: 2011; Werling et al., 2016. The genes in these gene sets are summarized in **Supplementary Table 4**  Click here for additional data file
Genes (9): PPP2R5D, AVPR1A, ATP1A1, AHDC1, CLEC16A, DIXDC1, DNAH5, WLS, DEPP1

Column: Table_4.XLSX-ASD-related_risk-Unnamed_43
Caption: 2011; Werling et al., 2016. The genes in these gene sets are summarized in **Supplementary Table 4**  Click here for additional data file
Genes (9): BCKDK, PHF11, CPNE3, CIC, RIPOR1, DRD3, ABCB9, DYRK1A, CKMT1A

Column: Table_4.XLSX-ASD-related_risk-Unnamed_44
Caption: 2011; Werling et al., 2016. The genes in these gene sets are summarized in **Supplementary Table 4**  Click here for additional data file
Genes (9): GBP2, RTN4R, DRD4, PRRT3, CTNNB1, JADE1, BCL11A, PRCP, ADSL

Column: Table_4.XLSX-ASD-related_risk-Unnamed_45
Caption: 2011; Werling et al., 2016. The genes in these gene sets are summarized in **Supplementary Table 4**  Click here for additional data file
Genes (9): AHI1, SOX9, CPNE4, DST, BRAF, FBLN2, EHMT1, VAMP1, INPP4A

Column: Table_4.XLSX-ASD-related_risk-Unnamed_46
Caption: 2011; Werling et al., 2016. The genes in these gene sets are summarized in **Supplementary Table 4**  Click here for additional data file
Genes (9): ARMCX5, DNAJB1, EIF4E, BRCA2, BNIP2, MYO16, ARHGAP32, BLTP2, HSPA12A

Column: Table_4.XLSX-ASD-related_risk-Unnamed_47
Caption: 2011; Werling et al., 2016. The genes in these gene sets are summarized in **Supplementary Table 4**  Click here for additional data file
Genes (9): KIF21A, CXCL16, PREX2, TESC, EN2, ASMT, LYN, TSPOAP1, FBXW7

Column: Table_4.XLSX-ASD-related_risk-Unnamed_48
Caption: 2011; Werling et al., 2016. The genes in these gene sets are summarized in **Supplementary Table 4**  Click here for additional data file
Genes (9): NF1, FBXO33, ARAP2, CDC42EP4, CEBPD, EMSY, CHRM1, KLHDC3, ASTN2

Column: Table_4.XLSX-ASD-related_risk-Unnamed_49
Caption: 2011; Werling et al., 2016. The genes in these gene sets are summarized in **Supplementary Table 4**  Click here for additional data file
Genes (9): SPAG9, CDKN1A, CACNA2D3, GPR162, MAP4, TERB2, FEZF1, IFITM2, BCKDK

Column: Table_4.XLSX-ASD-related_risk-Unnamed_50
Caption: 2011; Werling et al., 2016. The genes in these gene sets are summarized in **Supplementary Table 4**  Click here for additional data file
Genes (9): DIPK2A, IFITM1, TNPO1, VPS13D, SPTBN1, DNM1, CACNA1H, FEZF2, GPRASP2

Column: Table_4.XLSX-ASD-related_risk-Unnamed_51
Caption: 2011; Werling et al., 2016. The genes in these gene sets are summarized in **Supplementary Table 4**  Click here for additional data file
Genes (9): ANGPTL4, CADM1, CERS6, APOC1, FAM120A, C4B, VGF, FGD1, TANC2

Column: Table_4.XLSX-ASD-related_risk-Unnamed_52
Caption: 2011; Werling et al., 2016. The genes in these gene sets are summarized in **Supplementary Table 4**  Click here for additional data file
Genes (9): ACOT7, ANXA2, R3HDM1, ABLIM2, ZC3H4, CA6, FHIT, CAMTA1, HSPA1A

Column: Table_4.XLSX-ASD-related_risk-Unnamed_53
Caption: 2011; Werling et al., 2016. The genes in these gene sets are summarized in **Supplementary Table 4**  Click here for additional data file
Genes (9): CFLAR, FMR1, APBB1, ARID1B, ADPRHL1, GLS, EXOG, CACNA1C, CD38

Column: Table_4.XLSX-ASD-related_risk-Unnamed_54
Caption: 2011; Werling et al., 2016. The genes in these gene sets are summarized in **Supplementary Table 4**  Click here for additional data file
Genes (9): ARVCF, SLC4A8, FOXG1, IFITM3, SERTAD1, KCNS1, CACNA1D, RAB37, CDKL5

Column: Table_4.XLSX-ASD-related_risk-Unnamed_55
Caption: 2011; Werling et al., 2016. The genes in these gene sets are summarized in **Supplementary Table 4**  Click here for additional data file
Genes (9): FHIP1B, IL18BP, FGF9, CACNA1E, USP5, EMP1, FOXP1, EXT1, ATP1A1

Column: Table_4.XLSX-ASD-related_risk-Unnamed_56
Caption: 2011; Werling et al., 2016. The genes in these gene sets are summarized in **Supplementary Table 4**  Click here for additional data file
Genes (9): ALDH4A1, ATP1B1, ADCY5, MCL1, STEAP2, FOXP2, CACNA1F, KIF1B, ADCYAP1

Column: Table_4.XLSX-ASD-related_risk-Unnamed_57
Caption: 2011; Werling et al., 2016. The genes in these gene sets are summarized in **Supplementary Table 4**  Click here for additional data file
Genes (9): AFF2, ADGRB1, ATP9A, JUN, FTSJ1, CACNA1G, EMX2, SVOP, RCAN2

Column: Table_4.XLSX-ASD-related_risk-Unnamed_58
Caption: 2011; Werling et al., 2016. The genes in these gene sets are summarized in **Supplementary Table 4**  Click here for additional data file
Genes (9): CACNA1H, CREBBP, CARHSP1, GABRA4, NAA80, ANTXR1, CYFIP2, LPCAT4, CDC42BPB

Column: Table_4.XLSX-ASD-related_risk-Unnamed_59
Caption: 2011; Werling et al., 2016. The genes in these gene sets are summarized in **Supplementary Table 4**  Click here for additional data file
Genes (9): CACNA1I, SEMA3A, PAK1, SAP30L, GABRA5, PUM2, DSCAML1, SOX4, CTNNA3

Column: Table_4.XLSX-ASD-related_risk-Unnamed_60
Caption: 2011; Werling et al., 2016. The genes in these gene sets are summarized in **Supplementary Table 4**  Click here for additional data file
Genes (9): BAIAP2L2, DDX53, GABRB1, ZFR, FAM91A1, S100A10, PIN1, CACNA2D3, NHERF1

Column: Table_4.XLSX-ASD-related_risk-Unnamed_61
Caption: 2011; Werling et al., 2016. The genes in these gene sets are summarized in **Supplementary Table 4**  Click here for additional data file
Genes (9): GNS, NAP1L5, CACNB2, GABRB3, IGFBP7, HIVEP3, GGA3, RC3H2, DEPDC5

Column: Table_4.XLSX-ASD-related_risk-Unnamed_62
Caption: 2011; Werling et al., 2016. The genes in these gene sets are summarized in **Supplementary Table 4**  Click here for additional data file
Genes (9): STAT4, MYOZ3, RASGRF1, XAF1, GABRG3, CADM1, LMTK3, TAGLN2, DYNC1H1

Column: Table_4.XLSX-ASD-related_risk-Unnamed_63
Caption: 2011; Werling et al., 2016. The genes in these gene sets are summarized in **Supplementary Table 4**  Click here for additional data file
Genes (9): EBF3, NRXN1, RAB6B, CDK17, PNKD, TRIM47, NBPF20, CADPS2, GAD1

Column: Table_4.XLSX-ASD-related_risk-Unnamed_64
Caption: 2011; Werling et al., 2016. The genes in these gene sets are summarized in **Supplementary Table 4**  Click here for additional data file
Genes (9): YBX1, EP300, CAMK4, SSX2IP, PSD, PINK1, ACOX1, GAMT, KYAT3

Column: Table_4.XLSX-ASD-related_risk-Unnamed_65
Caption: 2011; Werling et al., 2016. The genes in these gene sets are summarized in **Supplementary Table 4**  Click here for additional data file
Genes (9): GABRD, SHANK2, WNK1, GNG5, CAPN12, RELL2, FABP3, PTTG1IP, GRIA3

Column: Table_4.XLSX-ASD-related_risk-Unnamed_66
Caption: 2011; Werling et al., 2016. The genes in these gene sets are summarized in **Supplementary Table 4**  Click here for additional data file
Genes (9): ARMC8, HPS6, CAPRIN1, SNRPG, TNRC18, IGFBP5, FABP5, RIMBP2, GRIK2

Column: Table_4.XLSX-ASD-related_risk-Unnamed_67
Caption: 2011; Werling et al., 2016. The genes in these gene sets are summarized in **Supplementary Table 4**  Click here for additional data file
Genes (9): NME5, SLC44A2, FABP7, GOLM2, SLC39A10, NCKAP1, GRIN3B, NBPF10, TRPM3

Column: Table_4.XLSX-ASD-related_risk-Unnamed_68
Caption: 2011; Werling et al., 2016. The genes in these gene sets are summarized in **Supplementary Table 4**  Click here for additional data file
Genes (9): UBE2O, RHBDF2, ARRDC4, AFF4, TNK2, UBR3, CC2D1A, STAT4, GRPR

Column: Table_4.XLSX-ASD-related_risk-Unnamed_69
Caption: 2011; Werling et al., 2016. The genes in these gene sets are summarized in **Supplementary Table 4**  Click here for additional data file
Genes (9): C1QTNF1, KIF17, AGBL4, MON2, GSTM1, VAMP8, DNMT3A, ATRNL1, BICDL1

Column: Table_4.XLSX-ASD-related_risk-Unnamed_70
Caption: 2011; Werling et al., 2016. The genes in these gene sets are summarized in **Supplementary Table 4**  Click here for additional data file
Genes (9): CAMK2B, SRCAP, ANKRD11, CCDC88C, RGS2, GBP2, HLA-DRB1, ELMO2, SLC25A12

Column: Table_4.XLSX-ASD-related_risk-Unnamed_71
Caption: 2011; Werling et al., 2016. The genes in these gene sets are summarized in **Supplementary Table 4**  Click here for additional data file
Genes (9): RPS15A, HOXA1, GPS2, PSMB8, NCALD, CCDC91, BRCA2, KMT5B, EPN1

Column: Table_4.XLSX-ASD-related_risk-Unnamed_72
Caption: 2011; Werling et al., 2016. The genes in these gene sets are summarized in **Supplementary Table 4**  Click here for additional data file
Genes (9): PHF3, CCDC50, BRD4, TAP1, HIPK2, NEURL4, HRAS, CCT4, TOX

Column: Table_4.XLSX-ASD-related_risk-Unnamed_73
Caption: 2011; Werling et al., 2016. The genes in these gene sets are summarized in **Supplementary Table 4**  Click here for additional data file
Genes (9): SETD2, EYA2, AP3D1, CAND2, CDC42BPB, SHD, BAG3, BST1, IGF2

Column: Table_4.XLSX-ASD-related_risk-Unnamed_74
Caption: 2011; Werling et al., 2016. The genes in these gene sets are summarized in **Supplementary Table 4**  Click here for additional data file
Genes (9): ME3, BRCA1, MKNK2, NDFIP1, IPO5, BTAF1, CDH10, TGFBR3, IL1RAPL1

Column: Table_4.XLSX-ASD-related_risk-Unnamed_75
Caption: 2011; Werling et al., 2016. The genes in these gene sets are summarized in **Supplementary Table 4**  Click here for additional data file
Genes (9): CBLN2, CHD1, C12orf57, IQSEC1, CDH22, IMMP2L, ACAA2, SPEN, ADGRG1

Column: Table_4.XLSX-ASD-related_risk-Unnamed_76
Caption: 2011; Werling et al., 2016. The genes in these gene sets are summarized in **Supplementary Table 4**  Click here for additional data file
Genes (9): MRPS2, NDRG2, IQSEC2, CACNA1A, CDH8, KAT6A, HMG20B, EXTL2, DIP2B

Column: Table_4.XLSX-ASD-related_risk-Unnamed_77
Caption: 2011; Werling et al., 2016. The genes in these gene sets are summarized in **Supplementary Table 4**  Click here for additional data file
Genes (9): NGEF, CACNA1C, SLC16A3, MSL2, FTL, GABRG2, ITGB3, CDH9, FBXL15

Column: Table_4.XLSX-ASD-related_risk-Unnamed_78
Caption: 2011; Werling et al., 2016. The genes in these gene sets are summarized in **Supplementary Table 4**  Click here for additional data file
Genes (9): VHL, KCND2, CCNG1, ATG2B, NUDCD3, CDKL5, CC2D1A, BAZ2B, SCN1B

Column: Table_4.XLSX-ASD-related_risk-Unnamed_79
Caption: 2011; Werling et al., 2016. The genes in these gene sets are summarized in **Supplementary Table 4**  Click here for additional data file
Genes (9): DFFA, CPLX1, CDH11, ARFGEF1, BRWD1, SLC16A3, KCNMA1, NPTX1, CEP41

Column: Table_4.XLSX-ASD-related_risk-Unnamed_80
Caption: 2011; Werling et al., 2016. The genes in these gene sets are summarized in **Supplementary Table 4**  Click here for additional data file
Genes (9): CMIP, CACNB1, CGNL1, DIRAS1, EPHB6, KDM5C, CBX4, NFE2L2, CD14

Column: Table_4.XLSX-ASD-related_risk-Unnamed_81
Caption: 2011; Werling et al., 2016. The genes in these gene sets are summarized in **Supplementary Table 4**  Click here for additional data file
Genes (9): TRO, CYFIP1, BLTP2, PTTG1IP, SLC39A3, KAT2B, TARBP1, CHD2, ANXA2

Column: Table_4.XLSX-ASD-related_risk-Unnamed_82
Caption: 2011; Werling et al., 2016. The genes in these gene sets are summarized in **Supplementary Table 4**  Click here for additional data file
Genes (9): DEAF1, KRAS, CHD7, BAIAP2, TUBGCP5, EHD4, SYT1, DYNLT1, MPHOSPH8

Column: Table_4.XLSX-ASD-related_risk-Unnamed_83
Caption: 2011; Werling et al., 2016. The genes in these gene sets are summarized in **Supplementary Table 4**  Click here for additional data file
Genes (9): NMNAT2, CHD8, PARP4, CLCN6, NAV3, DMD, L1CAM, DPYSL3, PHF21A

Column: Table_4.XLSX-ASD-related_risk-Unnamed_84
Caption: 2011; Werling et al., 2016. The genes in these gene sets are summarized in **Supplementary Table 4**  Click here for additional data file
Genes (9): CHKB, COMMD2, TEAD2, CAMK1G, LRFN5, GABRG2, DOCK10, PHF7, HDAC4

Column: Table_4.XLSX-ASD-related_risk-Unnamed_85
Caption: 2011; Werling et al., 2016. The genes in these gene sets are summarized in **Supplementary Table 4**  Click here for additional data file
Genes (9): PPP2R5B, SAR1B, LRP1, RAI1, PFKP, DPP6, DHRS3, ITPR1, CHRNA7

Column: Table_4.XLSX-ASD-related_risk-Unnamed_86
Caption: 2011; Werling et al., 2016. The genes in these gene sets are summarized in **Supplementary Table 4**  Click here for additional data file
Genes (9): CIB2, EHMT1, ZMYND11, BTG1, MAST4, CNN3, ZNF25, MACROD2, FGF9

Column: Table_4.XLSX-ASD-related_risk-Unnamed_87
Caption: 2011; Werling et al., 2016. The genes in these gene sets are summarized in **Supplementary Table 4**  Click here for additional data file
Genes (9): NEDD4, APC, CPT2, BTG3, PLCL2, MAOA, CLN8, CTCF, STEAP2

Column: Table_4.XLSX-ASD-related_risk-Unnamed_88
Caption: 2011; Werling et al., 2016. The genes in these gene sets are summarized in **Supplementary Table 4**  Click here for additional data file
Genes (9): FBXO11, INA, CLTCL1, DDAH2, MAP2K1, NGEF, SPTB, ARHGAP24, RPS2

Column: Table_4.XLSX-ASD-related_risk-Unnamed_89
Caption: 2011; Werling et al., 2016. The genes in these gene sets are summarized in **Supplementary Table 4**  Click here for additional data file
Genes (8): ARX, S1PR1, CNR1, NDST1, ADARB1, MAPK1, PAFAH1B2, ICA1

Column: Table_4.XLSX-ASD-related_risk-Unnamed_90
Caption: 2011; Werling et al., 2016. The genes in these gene sets are summarized in **Supplementary Table 4**  Click here for additional data file
Genes (8): OSBPL3, MAPK3, MAP4K4, ESR1, SETBP1, ELAVL4, CNTN4, ADD3

Column: Table_4.XLSX-ASD-related_risk-Unnamed_91
Caption: 2011; Werling et al., 2016. The genes in these gene sets are summarized in **Supplementary Table 4**  Click here for additional data file
Genes (8): ZFYVE26, PVALB, MARK1, SLC17A7, CLIC1, CNTN5, ESR2, SPEG

Column: Table_4.XLSX-ASD-related_risk-Unnamed_92
Caption: 2011; Werling et al., 2016. The genes in these gene sets are summarized in **Supplementary Table 4**  Click here for additional data file
Genes (8): CNTN6, ANKRD29, BCL11A, MBD5, ASH1L, TMEM51, PRDM2, AFF4

Column: Table_4.XLSX-ASD-related_risk-Unnamed_93
Caption: 2011; Werling et al., 2016. The genes in these gene sets are summarized in **Supplementary Table 4**  Click here for additional data file
Genes (8): MECP2, SRGAP3, CNTNAP2, ASXL3, LRRC32, BTAF1, CRMP1, PCSK1

Column: Table_4.XLSX-ASD-related_risk-Unnamed_94
Caption: 2011; Werling et al., 2016. The genes in these gene sets are summarized in **Supplementary Table 4**  Click here for additional data file
Genes (8): ZNF385B, CACNB2, FCGRT, CNTNAP4, MED12, ENTPD3, FRY, CASP8AP2

Column: Table_4.XLSX-ASD-related_risk-Unnamed_95
Caption: 2011; Werling et al., 2016. The genes in these gene sets are summarized in **Supplementary Table 4**  Click here for additional data file
Genes (8): NSF, CNTNAP5, CNOT3, HAPLN4, RRAS, CASK, MEF2C, ATPAF1

Column: Table_4.XLSX-ASD-related_risk-Unnamed_96
Caption: 2011; Werling et al., 2016. The genes in these gene sets are summarized in **Supplementary Table 4**  Click here for additional data file
Genes (8): CTCF, CHD1, HIBADH, CLASP1, CSDE1, AP2A1, PELI3, MEGF11

Column: Table_4.XLSX-ASD-related_risk-Unnamed_97
Caption: 2011; Werling et al., 2016. The genes in these gene sets are summarized in **Supplementary Table 4**  Click here for additional data file
Genes (8): CHD2, MOB3C, NAPB, CSTF2T, CYP4X1, MET, PPP2R2C, CTNNA3

Column: Table_4.XLSX-ASD-related_risk-Unnamed_98
Caption: 2011; Werling et al., 2016. The genes in these gene sets are summarized in **Supplementary Table 4**  Click here for additional data file
Genes (8): SAR1B, CTNNB1, DPP8, CLSTN1, MID1, CTTNBP2, RAB37, CHD7

Column: Table_4.XLSX-ASD-related_risk-Unnamed_99
Caption: 2011; Werling et al., 2016. The genes in these gene sets are summarized in **Supplementary Table 4**  Click here for additional data file
Genes (8): JAM2, MKKS, GAD1, CHD8, CTNND2, MYOZ3, CUL3, KCNQ2

Column: Table_4.XLSX-ASD-related_risk-Unnamed_100
Caption: 2011; Werling et al., 2016. The genes in these gene sets are summarized in **Supplementary Table 4**  Click here for additional data file
Genes (8): NDP, NSF, DHX29, ABAT, EIF4G3, CTTNBP2, APBA2, PTBP1

Column: Table_4.XLSX-ASD-related_risk-Unnamed_101
Caption: 2011; Werling et al., 2016. The genes in these gene sets are summarized in **Supplementary Table 4**  Click here for additional data file
Genes (8): DLL1, PTK2B, ABCA10, CUL3, ADAMTS1, TAGLN3, FSCN1, NF1

Column: Table_4.XLSX-ASD-related_risk-Unnamed_102
Caption: 2011; Werling et al., 2016. The genes in these gene sets are summarized in **Supplementary Table 4**  Click here for additional data file
Genes (8): NFIX, ACTB, CUL7, ABCA13, DVL3, GALNT17, BBOX1, PREPL

Column: Table_4.XLSX-ASD-related_risk-Unnamed_103
Caption: 2011; Werling et al., 2016. The genes in these gene sets are summarized in **Supplementary Table 4**  Click here for additional data file
Genes (8): ABCA7, NHS, BAZ2A, CYLC2, ACSL5, IDH3B, SLC25A12, EPHB2
